Gene lists read by software from the paper's tables and supplementary files (Rummagene). Names were converted to human gene symbols, whatever the organism studied; row order is not kept.

Genes (7): C3 C7 HP C4A C2 C5 C6
Column: BMRI2024-8843954.nxml-Table_1-Compounds

Paper: PMC11424843
